Paper: PMC12362812
Source: Rummagene, which extracts columns of genes from supplementary tables. Genes are given as human symbols even where the study used another organism, and not in the table's order.

Column: ADVS-12-e03223-s001.pdf-0-GRK2AKT1
Genes (5): CAMK2A, DYRK1B, GRK5, IKBKE, LIMK1

Column: ADVS-12-e03223-s001.pdf-1-PASKPRKACA
Genes (5): PRKCG, PRKG1, ROCK1, SRMS, WNK4

Column: ADVS-12-e03223-s005.xlsx-Table_S2-Table_S2_CRISPR_Cas9_screening_identified_a_subset_of_sgRNAs_targeting_311_genes_encoding_kinases_that_were_depleted
Genes (311): AAK1, ABR, ACVR1, ACVR1B, ACVRL1, ADCK1, ADCK2, ADCK5, AKT1, ALK, ALPK1, ALPK2, ALPK3, AMHR2, ATR, AURKA, AURKB, AXL, BAZ1A, BAZ1B, BCKDK, BCR, BLK, BMP2K, BMPR1B, BMPR2, BRAF, BRD2, BRD3, BRD4, BTK, BUB1, BUB1B, CAMK1, CAMK2A, CAMK2D, CAMK2G, CAMK4, CAMKK1, CAMKK2, CAMKV, CDC42BPA, CDC42BPB, CDC42BPG, CDC7, CDK1, CDK10, CDK11A, CDK11B, CDK12, CDK13, CDK15, CDK16, CDK17, CDK19, CDK2, CDK20, CDK3, CDK5, CDK7, CDK8, CDKL2, CDKL3, CDKL5, CHEK1, CHUK, CIT, CLK1, CLK2, CLK3, CLK4, CSF1R, CSK, CSNK1A1, CSNK1G1, CSNK1G3, CSNK2A2, DAPK2, DAPK3, DCLK1, DDR1, DDR2, DMPK, DSTYK, DYRK1A, DYRK2, DYRK4, EEF2K, EGFR, EIF2AK1, EIF2AK3, EIF2AK4, EPHA10, EPHA2, EPHA5, EPHA7, ERN1, ERN2, FAM20A, FES, FGFR2, FGFR3, FGFR4, FLT1, FYN, GRK1, GRK4, GRK5, GRK6, GRK7, GSK3A, GTF2F1, GUCY2C, HCK, HIPK1, HIPK3, IKBKE, ILK, INSRR, IRAK2, ITK, JAK1, JAK2, KSR1, KSR2, LATS1, LIMK1, LIMK2, LMTK1, LMTK2, LYN, MAK, MAP2K1, MAP2K2, MAP2K3, MAP2K4, MAP3K10, MAP3K14, MAP3K2, MAP3K3, MAP3K5, MAP3K6, MAP3K7, MAP3K8, MAP3K9, MAP4K2, MAP4K3, MAP4K4, MAPK10, MAPK11, MAPK12, MAPK13, MAPK9, MAPKAPK5, MARK1, MAST4, MASTL, MATK, MELK, MERTK, MET, MKNK1, MKNK2, MLKL, MOK, MYLK, NEK1, NEK2, NEK4, NEK5, NEK6, NEK7, NEK9, NLK, NME1, NME2, NME6, NME7, NME9, NPR2, NRBP1, NRK, NTRK1, NTRK2, NUAK1, OBSCN, PAK4, PAK6, PAN3, PASK, PDGFRA, PDGFRB, PDK1, PDK4, PDPK1, PHKG2, PIK3CB, PIK3CD, PIK3CG, PIK3R4, PIM2, PIM3, PINK1, PKMYT1, PKN1, PKN2, PKN3, PLK1, PLK2, PLK4, POMK, PRKAA2, PRKACB, PRKACG, PRKCA, PRKCD, PRKCG, PRKCH, PRKCQ, PRKCZ, PRKD2, PRKD3, PRKDC, PRKG2, PSKH2, PTK2, PTK6, PTK7, PXK, RET, RIOK1, RIPK1, RIPK3, RNASEL, ROCK1, ROR1, ROS1, RPS6KA2, RPS6KA3, RPS6KA4, RPS6KA5, RPS6KA6, RPS6KB1, RPS6KC1, RPS6KL1, SBK2, SCYL1, SGK1, SGK2, SGK3, SIK1, SIK2, SLK, SMG1, SRC, SRPK1, SRPK2, STK16, STK17A, STK17B, STK24, STK3, STK31, STK32C, STK33, STK36, STK38, STK39, STK4, STRADA, SYK, TAF1, TAOK1, TAOK2, TBCK, TBK1, TEK, TESK1, TGFBR1, TGFBR2, TIE1, TLK2, TNIK, TP53RK, TRIB1, TRIB2, TRIB3, TRIM24, TRIM28, TRIO, TRPM6, TRPM7, TSSK3, TSSK4, TSSK6, TTBK2, TTK, TXK, TYK2, TYRO3, UHMK1, ULK1, ULK4, VRK1, VRK2, VRK3, WEE2, WNK1, WNK3, YES1, ZAP70
